Gene lists read by software from the paper's tables and supplementary files (Rummagene). Names were converted to human gene symbols, whatever the organism studied; row order is not kept.

Genes (78): ACACA, ADH1B, ADRA1A, ADRA1B, ADRA2C, ADRB1, ADRB2, AHR, AKR1B1, AKR1C3, ALOX5, AR, BCL2, CHRM2, COL1A1, COL3A1, CYP1A2, ECE1, EGF, EGFR, ESR1, ESR2, F10, F2, F3, F7, FASN, GABRA6, GJA1, GSTM1, GSTM2, GSTP1, HMOX1, HSPA5, HTR2A, IFNG, IL1B, IL2, IL6, INSR, JUN, KCNH2, KCNMA1, KDR, LTA4H, MAPK1, MAPK14, MAPK8, MMP1, MMP2, MMP3, MPO, NOS2, NOS3, NQO1, NR3C1, NR3C2, PDE3A, PIK3CG, PLAT, PLAU, PON1, PPARG, PTGER3, PTGS1, PTGS2, SCN5A, SELE, SLC6A2, SLC6A4, SOD1, SULT1E1, THBD, TNF, TP53, VCAM1, VEGFA, XDH
Column: 3815185.f3.docx-0-Target
Caption: Table S2: the degree of protein targets corresponding to potential compounds in the QX1 formula  Click here for additional data file

Paper: PMC7474398
